Paper: PMC11631562
Source: Rummagene, which extracts columns of genes from supplementary tables. Genes are given as human symbols even where the study used another organism, and not in the table's order.

Column: CTM2-14-e70127-s001.docx-9-target_gene; CTM2-14-e70127-s001.docx-9-target_ensembl
Genes (278): SP3 TDG RHOC FBXW7 ROCK2 TGFBR1 IGF2BP1 API5 SLC7A6 TP53INP1 JAG1 TCL1A MAPK11 COL4A1 E2F1 MTOR NCOA3 PDCD4 BCL2L2 EGLN3 EIF4G2 LAMC1 KRAS HMGA1 ANXA11 ENTPD4 CD44 CDKN2A AXL FSCN1 PMS1 RASGRP1 BTG2 ZFP36 PLAU AXIN2 CBFB CDK4 CDKN1C RTKN FOS TSG101 GAB1 FOXJ3 GATA6 PAK1 SP1 JAK1 LATS2 FBN1 ALDOA CXCL12 NR4A2 SNCA CCNG1 TUBA1A KIF22 CCNE1 BCL2L11 TRIB1 MEF2D MYC RP2 RAD51C ADAM17 DNMT1 APAF1 SLC7A1 SLC45A3 CAPRIN1 CEBPG PHB1 COL4A2 HOXA5 DUSP2 CADM1 BACE1 ANXA1 EFNA3 SERPINB5 MAP2K1 PIK3R1 MEOX2 FUNDC2 HSP90B1 VEZT TGFBR2 FOXO1 ATP1A2 MAPK9 ECHDC1 IKZF1 GALNT10 GRIA2 G6PC3 CXCR4 MAP3K12 SPARC JMY HOXD8 PLAG1 COL1A1 SFPQ USF2 GTF2H1 STAT5A BRCA1 HOXA7 IRS2 MAPK7 BNIP3L STAT3 HMGA2 CASP3 UGDH EGFR HSPA1A MAX RAD21 DDIT4 DNMT3A DNAJB11 CDK6 PTEN ITGA5 MTNAP1 CDKN1A BMI1 ADORA2B TPPP3 SESN1 E2F2 AP2M1 DICER1 BCL2 CSF1 ABCG2 TMT1A ACVR1B CREB1 HOXB8 TP53BP2 RBL1 PPP2CA UBAP2 CDC25A SLC16A10 ANK2 HOXC8 TBK1 VPS45 HSDL2 NRAS UBE2I RAB11FIP1 AURKB EGR2 DLL1 AACS FAM3C FGFR1 FGFR3 GLI1 TP53 PPP2R2A RELN PHKB WDR82 PPIF SIRT1 RUNX1 TXNIP TBX19 LDLR NTRK3 GOLGA5 BBC3 MAPK14 NOTCH2 ICAM1 COL1A2 GLCCI1 MYB SP4 TAC1 CDK2 CD276 FAS NLK OMA1 ERBB3 MAFB HNRNPK SLC7A11 DDX6 TLR4 MUC1 WNT3A CFL2 BAK1 CCNA2 ESR1 CDX2 PPP3CA PRDM1 PRIM1 ASXL2 KIT IRAK1 FNDC3B RECK CBX7 AP3M2 COL3A1 KRT7 HOXA1 COL15A1 TOPORS HDHD2 TGFBR3 SOCS5 RAF1 PPP1CA THBS1 SKAP2 MSH2 CDC34 IRS1 MCL1 NF2 SGPL1 SMC1A CLIC4 TPD52L2 FEN1 STAT1 CLINT1 CDC42 CREBL2 TPM1 NCAM1 VSNL1 PNN TP63 JUN AKT3 FADD PPARA HIPK3 CDKN1B ERBB4 FOXP1 E2F3 ATXN1 DNMT3B PELI1 RAB6B CCND3 NUMBL NFIB TRIM71 CPAP XPO6 VMP1 NFATC2IP SOCS1 SMO BMPR2 ERBB2 VEGFA TIMP3 NOTCH1 GYS1 NT5DC1 MET CCND1 TRAF6 PRKRA
